Gene lists read by software from the paper's tables and supplementary files (Rummagene). Names were converted to human gene symbols, whatever the organism studied; row order is not kept.

Genes (15): NRAS, PIK3CA, ERBB2, RET, AKT1, MET, KRAS, EGFR, FGFR3, TP53, MAP2K1, NTRK1, BRAF, ALK, ROS1
Column: CTM2-10-e33-s001.docx-0-Gene_Symbol
Caption: Supporting information  Click here for additional data file

Genes (15): EGFR, AKT1, RET, ALK, ROS1, FGFR3, TP53, DDR2, PIK3CA, NRAS, ERBB2, KRAS, MET, NTRK1, BRAF
Column: CTM2-10-e33-s001.docx-1-Gene_list_for_BGI_Oseq_n_15
Caption: Supporting information  Click here for additional data file

Paper: PMC7403827
